Paper: PMC5849838
Source: Rummagene, which extracts columns of genes from supplementary tables. Genes are given as human symbols even where the study used another organism, and not in the table's order.

Column: ACM2-19-18.nxml--Designator
Caption: TEST TABLES (TABLES 1, 2, 3, **4**)  Annual quality control testsToleranceAnnualAK1AK2AK3AK4AK5AK6AK7AK8AK9AK10AK11
Genes (9): AK4, AK5, AK3, AK8, AK1, AK9, AK7, AK6, AK2
